Paper: PMC11033285
Source: Rummagene, which extracts columns of genes from supplementary tables. Genes are given as human symbols even where the study used another organism, and not in the table's order.

Column: 41598_2024_59917_MOESM1_ESM.pdf-2-Unnamed_0
Genes (5): GOT1, LPO, PC, GPT, ROS1

Column: 41598_2024_59917_MOESM1_ESM.pdf-3-Unnamed_0
Genes (9): IL18, PPARA, RIPK1, RIPK3, ROS1, EFS, LPO, IL1B, TNF
